Paper: PMC11264995 (part 1 of 2)
Source: Rummagene, which extracts columns of genes from supplementary tables. Genes are given as human symbols even where the study used another organism, and not in the table's order.

Column: 12935_2024_3447_MOESM1_ESM.txt--TstcSig
Genes (5): VAMP5, LCK, CACYBP, TIGIT, CD27

Column: 12935_2024_3447_MOESM1_ESM.txt--Krishna_ACT_Stem_Like
Genes (48): S1PR4, RASGRP2, DSTN, GZMK, UBE2F, SLCO3A1, VSIR, LGALS3, GIMAP4, RIPOR2, RASA3, GIMAP1, PXN, SAMHD1, ADD3, RAP2B, C16orf54, SAMD3, MCUB, PHACTR2, LITAF, FCMR, LTB, PPP2R5C, RAB29, P2RY8, CDC42SE1, NOSIP, FGFBP2, TRADD, CYTH1, KLF2, GPR155, DUSP2, BIN1, STK38, YWHAQ, SPOCK2, TCF7, CD55, IL7R, CDKN2D, TSC22D3, LYAR, SH3BP5, CDC25B, ISG20, TNFAIP3

Column: 12935_2024_3447_MOESM1_ESM.txt--Krishna_ACT_Term_Diff
Genes (49): MKI67, MYBL2, KPNA2, ASPM, TK1, GTSE1, AURKA, CENPF, AIF1, CD69, CCL3, UBE2C, NDFIP2, FEN1, HLA-DQA2, ZWINT, UBE2T, TOP2A, TPX2, STMN1, HMMR, TYMS, CLSPN, ENTPD1, CDK1, PCLAF, IFI27, CDKN3, H4C3, TUBA1B, XCL1, TNFRSF18, IL5, UBE2S, DUSP6, EGR1, CSF2, CD8B, H2AX, CKS1B, CRTAM, TUBB, RRM2, IFNG, CD38, NUSAP1, GINS2, PCNA, SPC25

Column: 12935_2024_3447_MOESM1_ESM.txt--Li_CD8_DYS
Genes (29): LAG3, HAVCR2, PHLDA1, FAM3C, ENTPD1, CD27, DGKH, LYST, TNS3, TNFRSF1B, CTLA4, IFNG, RDH10, CD7, CXCL13, ITGAE, PDCD1, KIR2DL4, CSF1, GBP2, TNFRSF9, GALNT1, RAB27A, AKAP5, MYO7A, PTMS, CCL3, PAG1, SNAP47

Column: 12935_2024_3447_MOESM1_ESM.txt--TOX_Scott
Genes (46): TNFRSF8, TMEM163, KLRC1, KLRK1, CKAP5, KIF20B, AHR, IL24, HMMR, ECT2, ACSL3, CENPE, FGR, AVIL, ASPM, TOX, GEN1, HAVCR2, MYO1E, SH2D5, CD244, EOMES, GZMA, FAM20A, SCD, SAPCD2, IL10, SCD5, PIF1, MEGF11, ARSB, SUV39H2, LRRK1, ESM1, ZDHHC2, MKI67, CENPF, GTF2IRD1, WEE1, CCR5, NR2F6, UBASH3B, PAK6, ALYREF, CCR2, NT5DC2

Column: 12935_2024_3447_MOESM1_ESM.txt--Wu_8EFF
Genes (20): KLRD1, ITGB2, GZMB, NKG7, PRF1, CD52, GZMA, LITAF, IFITM1, IFITM2, GZMM, GNLY, CST7, HCST, ZNF683, RAP1B, GZMH, ADGRG1, IFITM3, CCL5

Column: 12935_2024_3447_MOESM1_ESM.txt--Wu_8EM
Genes (19): HLA-DRB4, CLDND1, CST7, GZMK, CCL4, CCL5, GZMH, CD8B, IFNG, DNAJB1, CD8A, HLA-A, CCL3, CD74, GZMA, CXCR4, NKG7, DUSP2, GZMM

Column: 12935_2024_3447_MOESM1_ESM.txt--Wu_8Trm_1
Genes (19): CXCR4, BTG1, ZFP36, CD8B, FOS, KLF6, XCL1, ANXA1, JUN, CD8A, ZNF683, XCL2, CCL4, TSC22D3, ZFP36L2, DUSP1, CD69, CD7, CCL5

Column: 12935_2024_3447_MOESM1_ESM.txt--Wu_8Trm_2
Genes (18): CCL5, HOPX, XCL2, KLRC2, GZMB, TYROBP, KLRC3, KLRC4, NKG7, XCL1, GNLY, CCL4, IFITM3, CD7, CCL3, IFITM2, ZNF683, KLRD1

Column: 12935_2024_3447_MOESM1_ESM.txt--Wu_8Trm_3
Genes (20): GZMA, CCL5, CORO1A, GZMH, PFN1, ZNF683, SH3BGRL3, NKG7, CD74, CFL1, CCL4, IFNG, GZMB, KLRD1, CCL3, ACTB, CD8A, GNLY, S100A4, HCST

Column: 12935_2024_3447_MOESM1_ESM.txt--Wu_8chrom
Genes (17): CD8A, CCL4, GNLY, FOSB, XCL1, TNFAIP3, ZFP36L2, KLF6, CD69, KLRD1, IL7R, ANXA1, CCL5, CXCR4, HSPA1A, IFNG, HSP90AA1

Column: 12935_2024_3447_MOESM1_ESM.txt--Wu_8Mit
Genes (20): PFN1, CALM2, TUBB, HMGN1, HMGB2, HMGN2, H2AZ1, SLC25A5, HMGB1, CRIP1, GAPDH, ACTB, TPI1, TUBA1B, ENO1, PPIA, GSTP1, H2AZ2, DUT, H4C3

Column: 12935_2024_3447_MOESM1_ESM.txt--Wu_8KLRB1
Genes (20): KLRB1, SPOCK2, RPL10A, GZMK, EEF1A1, RPS2, LTB, RPL13, GNLY, RPLP0, RPL4, RPL3, NFKBIA, IL7R, LYAR, EEF1G, RPL17, NCR3, KLF2, PRF1

Column: 12935_2024_3447_MOESM1_ESM.txt--Oh_CD8_CD39
Genes (46): ENTPD1, NAB1, IGFLR1, GALNT2, TSPAN13, PLPP1, ALOX5AP, RGS1, CTLA4, ACP5, CARS1, SOX4, NDFIP2, TNFRSF18, SIRPG, CD63, VCAM1, CKLF, FAM3C, KLRC1, CAPG, GEM, KLRC2, LAG3, AKAP5, SNAP47, GZMB, CXCR6, CD9, CD82, KRT86, HLA-DQA1, JAML, FKBP1A, CD7, RBPJ, HAVCR2, LSP1, LGALS3, PDCD1, TIGIT, PHLDA1, HLA-DRA, CXCL13, LAYN, CHN1

Column: 12935_2024_3447_MOESM1_ESM.txt--Oh_CD8_Naive
Genes (50): CST7, CD27, PIK3R1, ISG20, COTL1, CALM2, CLDND1, LMNA, TUBA4A, GPR183, CREM, YBX3, ITM2C, SBDS, CXCR4, HLA-DQB1, CRTAM, DUSP4, SRSF7, SH2D1A, WIPF1, LDHA, LITAF, RNF19A, CALM1, FAM177A1, TERF2IP, DNAJB9, TRAT1, ZNF331, CCSER2, CCR7, LYST, ARID5A, GZMK, LYAR, RGCC, DUSP2, CD74, PPIL4, NAA50, YPEL5, SLBP, CD44, LEPROTL1, RPL27A, RHOH, GZMM, CMC1, OAZ1

Column: 12935_2024_3447_MOESM1_ESM.txt--Oh_CD8_HSP
Genes (49): MXD1, SERTAD1, CITED2, ABHD3, DEDD2, GADD45B, TAGAP, DNAJB4, IFNG, DDIT3, ANKRD37, BTG2, FKBP4, AHSA1, CCL3, ATF3, ZFAND2A, JUN, SERPINH1, RGS2, BAG3, HSP90AB1, PPP1R15A, TUBA1A, HSPE1, DNAJB1, HSPH1, FOSB, TNFSF14, DNAJA1, DUSP1, CLK1, RHOB, HSPD1, HSPA1B, FOS, CD69, HSPA8, HSP90AA1, NR4A1, KLF6, CDC42EP3, HSPA6, MRPL18, CHORDC1, CACYBP, NEU1, HSPB1, HSPA1A

Column: 12935_2024_3447_MOESM1_ESM.txt--Oh_CD8_MAIT
Genes (49): PABPC1, ZFP36L2, LTB, IL7R, ODF2L, RPL9, SARAF, IFNGR1, NDFIP1, EEF1B2, RPL7, ARL4A, RPL10, NOSIP, VIM, RPL22, ZFP36, GCHFR, STAT4, FKBP11, RPS5, FAM177A1, SPOCK2, FTH1, SC5D, RGCC, RORA, RPL17, LMNA, RPS3A, SOCS1, EIF3E, PFKFB3, RPSA, GPR183, EEF1A1, TPT1, RPL10A, CCR6, KLRB1, TMIGD2, CCR7, RPLP0, NFKBIA, RPL5, NOP53, CD55, RPL3, RPS12

Column: 12935_2024_3447_MOESM1_ESM.txt--Oh_CD8_FGFBP2
Genes (50): FGFBP2, SPON2, CD52, DIP2A, C1orf21, GNLY, LYAR, ATP2B1, C12orf75, CD47, FCGR3A, SELPLG, PRF1, SSBP4, KLRD1, PRSS23, TLE5, S100A4, TMSB10, KLRG1, BHLHE40, PLAC8, ITGB1, S1PR5, BIN2, CEP78, NKG7, EMP3, FLNA, EFHD2, CLIC3, DSTN, RNF125, SAMD3, CTSW, H1-3, ITGB2, RAB29, HOPX, MYO1F, PFN1, LAIR2, IFITM2, PTPRE, KLF3, MYL12A, GZMH, GZMB, LGALS1, CALM1

Column: 12935_2024_3447_MOESM1_ESM.txt--Oh_CD8_RPL
Genes (19): RPLP1, RPS4X, RPS18, RPS27A, RPL13A, RPL34, RPL32, RPS19, RPS6, RPL3, RPL13, RPS3A, RPL11, RPL10, RPS27, RPL18A, RPS2, RPL7, RPS14

Column: 12935_2024_3447_MOESM1_ESM.txt--Oh_CD8_MITO
Genes (11): MT-ND4, MT-CO1, MT-ND1, MT-CO2, MT-ND3, MT-ND5, MT-ND4L, MT-ND2, MT-CYB, MT-ATP6, MT-CO3

Column: 12935_2024_3447_MOESM1_ESM.txt--Oh_CD8_XCL
Genes (14): CCL4, ZFP36, CD52, ZFP36L2, TMSB4X, RGCC, BTG1, CD69, KLF6, ID2, XCL2, CD7, PABPC1, XCL1

Column: 12935_2024_3447_MOESM1_ESM.txt--Oh_CD8_CM
Genes (49): SELENOK, RNF125, NOP53, FAM177A1, YBX3, EIF4A3, PDE4B, GSPT1, RNF19A, CD55, BAZ1A, S1PR4, RGCC, SARAF, GZMK, EIF4G2, CNOT6L, EZR, SELL, MT-ND2, CREM, LMNA, CHD1, TGFB1, RPLP0, GPR183, EEF1B2, IDI1, ARID5A, MT-ND1, RPS12, SMCHD1, RSL1D1, MCL1, DDX3X, KLF2, YPEL5, CCR7, PABPC1, DDX21, RSL24D1, TSPYL2, ETS1, KTN1, SKIL, PIK3R1, PDCD4, DUSP2, SLC7A5

Column: 12935_2024_3447_MOESM1_ESM.txt--Oh_CD8_PRO
Genes (50): RAD51AP1, CDK1, ASPM, CKS1B, CENPU, H1-5, ORC6, SMC2, TOP2A, TUBB, CCNB2, NCAPG, CKAP2L, CDC20, CDKN3, GTSE1, NUF2, KIFC1, FBXO5, ZWINT, H2AC14, PRC1, RRM2, APOBEC3B, ASF1B, TK1, MCM7, STMN1, CLSPN, RNASEH2A, CENPW, DLGAP5, MAD2L1, GGH, CCNA2, CDCA8, CENPF, MKI67, UBE2T, AURKB, BIRC5, PCLAF, CCNB1, NUSAP1, TPX2, TYMS, SPC25, UBE2C, SGO1, CENPE

Column: 12935_2024_3447_MOESM1_ESM.txt--Mel_Exhaust_Tirosh
Genes (50): PTPN6, TBC1D4, LAG3, FCRL3, CD74, GBP2, COTL1, CD8A, RGS2, LYST, PRKCH, IL2RG, RNF19A, TNFRSF9, HSPA1B, HLA-DMA, ID3, KLRK1, HLA-DRB1, SNAP47, ACTB, CADM1, STAT1, HSPA1A, PDE7B, HNRNPC, TMBIM6, IRF8, UBB, SRGN, IFI16, HSPB1, FCMR, EID1, HAVCR2, TIGIT, PRF1, VCAM1, B2M, OGA, ATP5F1B, IGFLR1, UBC, PDCD1, FYN, CD8B, CD27, TNFRSF1B, ITM2A, STAT3

Column: 12935_2024_3447_MOESM1_ESM.txt--CD8_G_Feldman
Genes (33): FAM177A1, ZFP36L2, RIPOR2, TSC22D2, NR4A1, CSRNP1, PER1, EGR1, RGCC, IL7R, PIK3R1, NEU1, BTG2, REL, FOXP1, YPEL5, MYADM, IFRD1, PFKFB3, LMNA, TCF7, RGPD5, GPR183, MGAT4A, NR4A3, USP36, TSPYL2, SKIL, STAT4, FOSL2, CD55, TC2N, PDE4B

Column: 12935_2024_3447_MOESM1_ESM.txt--CD8_B_Feldman
Genes (50): TRAFD1, NMI, PTTG1, GTF3C6, IFI35, COX5A, SIRPG, EPSTI1, CD38, SNAP47, SNRPE, MYO7A, FASLG, UBE2F, CXCL13, FABP5, LSM2, MTHFD1, CCR5, SKA2, GOLIM4, PRDX3, CLTA, ENTPD1, MCM5, PYCARD, IFI27L2, WARS1, OAS3, STMN1, PCNA, FIBP, DNPH1, IGFLR1, FARSA, PDCD1, NOP10, VCAM1, LGALS9, MRPL28, RANBP1, NDUFB3, SNRPD1, MRPL51, RGS3, ACP5, CCL3, ID3, GSTO1, HAVCR2

Column: 12935_2024_3447_MOESM1_ESM.txt--Exhaust_1_Feldman
Genes (50): ASPM, HJURP, MCM2, CDC45, CDC20, ANLN, TK1, KIF18B, KIF2C, TOP2A, PCLAF, RAD51, BIRC5, CENPU, DHFR, TYMS, UBE2C, TROAP, SHCBP1, CLSPN, SPC24, CCNB2, ESCO2, GGH, KIF23, KNL1, ORC6, CKAP2L, ASF1B, CDCA8, ZWINT, RRM2, SPC25, RAD51AP1, CDK1, NCAPG, GINS2, DLGAP5, AURKB, DYNC2I2, MELK, DTL, HMGB3, CDCA5, CDCA3, CENPW, KIFC1, PLK1, PKMYT1, NUF2

Column: 12935_2024_3447_MOESM1_ESM.txt--Exhaust_2_Feldman
Genes (49): PMAIP1, MTSS1, METRNL, KIR2DL4, TNFRSF9, CHORDC1, MYO7A, ICOS, HSPA1A, PELI1, PHLDA1, LAYN, DUSP4, NAB1, TP53INP1, CADM1, ENTPD1, HAVCR2, ADGRG1, HSPA4, FAM3C, GOLIM4, NDFIP2, WHRN, CTLA4, GEM, TRPS1, KLRC2, TNFRSF18, HSPB1, IGFLR1, RDH10, TNIP3, AHI1, FKBP4, ETV1, AFAP1L2, TBC1D4, UBE2F, APLP2, TGIF1, VCAM1, ZFAND2A, HSPH1, SEC14L1, CXCL13, BPGM, PAM, DNAJA4

Column: 12935_2024_3447_MOESM1_ESM.txt--Exhaust_3_Feldman
Genes (49): ACP5, PARP10, PVRIG, SIT1, S100PBP, GBP1, GIMAP5, GIMAP4, RPS6KA1, XAF1, CD38, OAS2, GBP4, DDX60, GIMAP7, IRF2, RGS3, HAVCR2, ABI3, IFNG, CCR5, PARP9, CCL3, LGALS9, SAMD9L, UBASH3A, SIRPG, EPSTI1, DTX3L, FASLG, VAMP5, SNAP47, MX1, PDCD1, GBP5, SH2D3C, CYTH4, IFI44L, PYCARD, GPR174, PTPN6, OAS3, RAB37, SNX20, ZBP1, IFI35, CXCR6, GIMAP6, TRAFD1

Column: 12935_2024_3447_MOESM1_ESM.txt--Mem_Eff_4_Feldman
Genes (50): NR4A3, IQCN, KDM6B, ATP2B1, REL, TNF, PBX4, EGR1, SIK1, TIPARP, P2RY8, CHMP1B, GPR183, NEU1, DENND4A, ZC3H12A, ANXA1, GLUL, FOSL2, PLK3, CSRNP1, ZNF683, PDE4B, BCL6, CD55, PRNP, S1PR1, CCR7, MYADM, SORL1, SKIL, NR4A1, NFE2L2, OAT, TSC22D2, SERTAD1, CDKN1A, YPEL5, DNAJB9, PRMT9, GPR132, IL7R, TCF7, CREM, RALGAPA1, FAM177A1, LMNA, RGCC, SC5D, ELL2

Column: 12935_2024_3447_MOESM1_ESM.txt--Early_Act_5_Feldman
Genes (34): TMEM39A, PFKFB3, NR4A3, RGPD6, CTLA4, PNRC1, TSPYL2, NAB1, DCTN6, RNF19A, CNOT6L, SLC7A5, CXCL13, FAM177A1, ZNF331, SMAP2, GABARAPL1, DUSP4, PDE4D, TTN, CEMIP2, CREM, DTHD1, ZFP36L2, IPCEF1, PER1, RGPD5, ELL2, ETS1, RANBP2, IL6ST, IQGAP2, TGIF1, FKBP5

Column: 12935_2024_3447_MOESM1_ESM.txt--Mem_Eff_6_Feldman
Genes (26): RIPOR2, PLAC8, TCF7, IL7R, IL16, EPB41, SELL, SORL1, PXN, GPR183, GIMAP5, GIMAP2, GRAP2, A2M, MGAT4A, CCR7, LTB, KLRG1, TC2N, ADD3, NOL4L, FLT3LG, TXNIP, ATM, TNFAIP8, S1PR1

Column: 12935_2024_3447_MOESM1_ESM.txt--LCMV_PROG_EX_Miller
Genes (45): ID3, CPQ, KIT, DPYSL5, XCL1, TNC, TUBA8, IL7R, MAGED1, ART3, MMP10, IL1R2, TNFSF11, BACE2, AICDA, FCRL1, ITGA7, SLC43A1, SERPINA9, NSG2, SCMH1, SLC12A8, WNT1, OAF, ROPN1L, CCR6, GCAT, CD83, WNT3, CCSER1, HSD3B7, LTA, TCF7, PAQR8, SHANK1, TWIST2, DYNC2LI1, FHIP1A, DAPL1, MORN4, BMP7, SOSTDC1, CCR7, TNP2, CD22

Column: 12935_2024_3447_MOESM1_ESM.txt--LCMV_TERMN_EX_Miller
Genes (37): CD244, QSER1, RASD2, CD200R1L, RIPPLY3, RAC3, CSF1, CDK14, ENTPD1, TYROBP, HTRA3, CHN2, RAB3IL1, CHIT1, SPI1, ACOXL, FCER1G, ATG9B, TAFA3, P2RY6, TRPC1, GLP1R, GZMA, HEYL, IL20RA, HDHD3, INSC, SLC16A10, ADGRG1, OSGIN1, ARAP3, S1PR5, ADGRG3, WDR31, TIFAB, RANBP17, VILL

Column: 12935_2024_3447_MOESM1_ESM.txt--B16_PROG_EX_Miller
Genes (48): CXCR5, XCL1, S1PR5, LRIG1, CCN1, OTX1, HECTD2, P2RX7, MAPK11, CXXC5, TESPA1, TNFSF14, SELL, PLA2G4F, SH2B3, NSG2, TNFRSF25, SH3BP5, SLAMF6, LRATD1, SOSTDC1, DAPL1, SYNPO, AFF3, VAT1L, TCF7, TNFSF8, TREML2, DTX1, KLF3, FHIP1A, IL18, TNFRSF13B, ID3, LIF, CD22, TNP2, CD40LG, WNT10A, CD83, S1PR1, DHRS3, ART3, CPQ, TBC1D4, ST8SIA1, CCR6, KCNMB1

Column: 12935_2024_3447_MOESM1_ESM.txt--B16_TERMINAL_EX_Miller
Genes (39): ADAM8, CD200R1L, LRRN4, EPDR1, CCR1, CTNND2, RASSF6, CDKN2A, ADGRG3, ENTPD1, LGI2, KLHL30, AOAH, PRPH, IL1R2, LTB4R, DSC2, HAVCR2, NEB, FCRL6, CALCA, LY6G5B, GZMB, CCL3, LTF, FCER1G, MGAT3, RASD2, ACOXL, ADGRG1, SPP1, IGSF5, HTRA3, CDH17, UPP1, GLIS1, CD244, FILIP1, CHL1

Column: 12935_2024_3447_MOESM1_ESM.txt--Wu_CD4_Trm
Genes (20): CD99, KLRB1, ALOX5AP, SH3BGRL3, S100A10, ACTG1, LGALS1, ACTB, CRIP1, S100A4, VIM, GAPDH, COTL1, RGS1, S100A6, MYL6, CD52, S100A11, PFN1, CFL1

Column: 12935_2024_3447_MOESM1_ESM.txt--Wu_CD4_RPL32
Genes (20): RPS21, RPL34, RPS12, RPL29, RPL18A, RPL37, RPS3A, RPL32, RPS6, RPS19, RPLP0, RPL36, RPL18, RPL11, RPS18, RPS13, RPL39, RPS23, RPS8, RPL13

Column: 12935_2024_3447_MOESM1_ESM.txt--Wu_CD4_TCF7
Genes (20): RPS18, RPL39, RPS3A, RPL11, RPL5, EEF1A1, RPS13, RPL32, RPS5, LTB, TPT1, RPS6, RPL34, RPLP0, RPS12, RPL4, RPL10, RPL13, RPS8, RPL18A

Column: 12935_2024_3447_MOESM1_ESM.txt--Wu_CD4_FOS
Genes (20): PPP1R15A, IER2, DNAJB1, FOS, HSP90AA1, HSPA8, TNFAIP3, FOSB, HSPA1A, CD69, NFKBIA, JUNB, JUN, IL7R, TSC22D3, ZFP36, FTH1, EGR1, DUSP1, BTG2

Column: 12935_2024_3447_MOESM1_ESM.txt--Wu_CD4_IL6ST
Genes (20): TIGIT, RPS8, BATF, UCP2, GAPDH, CD74, SOD1, TNFRSF4, EEF1A1, RPLP1, CORO1B, EEF2, ICOS, TNFRSF18, LTB, ITM2A, FKBP5, COTL1, NR3C1, IL6ST

Column: 12935_2024_3447_MOESM1_ESM.txt--Wu_Treg_1
Genes (19): CD27, UGP2, S100A4, TNFRSF18, CARD16, PIM2, IL32, TNFRSF1B, TIGIT, LTB, RGS1, ICOS, UCP2, UBC, BATF, ACTB, TNFRSF4, HSPB1, GPX1

Column: 12935_2024_3447_MOESM1_ESM.txt--Wu_Treg_2
Genes (19): CD27, PFN1, GAPDH, PKM, TNFRSF1B, DNPH1, TNFRSF18, ACTB, CD7, BATF, TNFRSF4, PGAM1, ICOS, ENO1, S100A4, TYMP, IL32, PRDX1, CD74

Column: 12935_2024_3447_MOESM1_ESM.txt--CD3_MT
Genes (17): CD69, NR4A2, MT-CO1, MT-ND4L, MT-ND3, MT-ND2, MT-ND5, MT-CYB, MT-ATP6, MT-ND1, CCL4, MT-ATP8, MT-CO2, MT-CO3, MT-ND4, FOS, DUSP2

Column: 12935_2024_3447_MOESM1_ESM.txt--Oh_CD4_CM
Genes (49): GIMAP7, RPS3A, CMTM8, MBP, KLF3, MYC, CD55, RPL3, SNAPC1, SPINT2, LSR, AP3M2, RPS5, CCR7, BEX2, EEF1B2, KLF2, PLAC8, SESN3, NOP53, RNF125, GIMAP5, GPR183, RPL10, RPL21, RASGRP2, SELL, RPL9, PTGER2, SH3YL1, PABPC1, RPS13, MCUB, PGAP1, RPS12, ARID5A, LEF1, SC5D, C1orf162, RPL30, PASK, ANXA1, SARAF, EEF1A1, PTGER4, PRXL2C, SLC2A3, TCF7, SOCS3

Column: 12935_2024_3447_MOESM1_ESM.txt--Oh_CD4IL2RAHI
Genes (45): TIGIT, LTA, OTUD5, HLF, CD27, IL1R2, BEX3, OAS1, SYNGR2, SOX4, FANK1, ACP5, TBC1D4, CUL9, CARD16, LAIR2, ZBTB32, ADAT2, EPHX2, DNPH1, LAYN, TNFRSF18, MAGEH1, HTATIP2, EBI3, PKM, LTB, CTSC, CD79B, CADM1, GCNT1, IL32, CTLA4, TNFRSF4, TNFRSF9, IL2RA, GLRX, LAPTM4B, PTP4A3, FOXP3, MZB1, SAT1, CRADD, BATF, HACD1

Column: 12935_2024_3447_MOESM1_ESM.txt--Oh_CD4IL2RALO
Genes (45): TBC1D4, RHBDD2, CAST, IL2RA, FOXP3, CD27, TNFRSF9, HLA-DQB1, ISG15, SAT1, RTKN2, GBP2, CARD16, GBP5, CFAP20, CMTM7, CD74, TIGIT, ID3, MAGEH1, HPGD, SELL, GLRX, MRPL1, SAMHD1, PELI1, USP15, RPS27L, WDR74, PMAIP1, LTB, FRMD4B, ISG20, ICA1, UBE2B, TNFRSF4, LAIR2, FANK1, BATF, UGP2, IL32, HLA-DRB1, HTATIP2, LAYN, DUSP10

Column: 12935_2024_3447_MOESM1_ESM.txt--Oh_CD4_Activate
Genes (49): BRD2, CXCR4, ID2, KLF2, ZFP36, NR4A2, TSC22D3, DDX3X, ZFP36L2, HSPA1B, FUS, SGK1, SOCS1, ATF3, JUNB, DNAJB4, RSRP1, DNAJA1, EGR1, NR4A1, GADD45G, TAGAP, SOCS3, FOS, JUN, TNFAIP3, TUBA1B, FOSB, SERTAD1, TUBB4B, CD69, DUSP1, KLF6, NFKBIA, PTGER4, MYLIP, DNAJB1, ANXA1, BTG2, TUBA1A, ZFP36L1, GADD45B, TCF7, IER2, CITED2, CCNL1, LMNA, PPP1R15A, NFKBIZ

Column: 12935_2024_3447_MOESM1_ESM.txt--Oh_CD4_GZMB
Genes (49): CLIC3, CCL4, LMO4, GZMA, CXCL13, ZEB2, GZMB, PTMS, NKG7, SLF1, GDE1, IFNG, C12orf75, PRF1, CD63, SH3BGRL3, APOBEC3G, MAP3K8, GZMH, CTSW, F2R, CD52, NBL1, CTSD, MYO1F, CST7, CCL5, CXCR6, FGFBP2, ID2, CSF2, PDCD1, CCL3, LAG3, CD99, SLA2, LGALS1, DAPK2, ITGA1, CHST12, CEBPD, ALOX5AP, OASL, SYTL2, HOPX, BHLHE40, HAVCR2, KLRD1, GNLY

Column: 12935_2024_3447_MOESM1_ESM.txt--Oh_CD4_GZMK
Genes (50): CLEC2B, CXCR4, CST7, GIMAP7, IFNGR1, KPNA2, TRAT1, HLA-DPA1, IFNG, GZMA, GZMK, CHI3L2, C12orf75, PRF1, SYTL3, CLDND1, YPEL5, CCL4, IL10, CD69, CTSW, PIK3R1, CCL5, DUSP2, TC2N, TUBA4A, GIMAP4, NAA50, FOSB, HLA-DPB1, CRTAM, GZMB, PLAAT4, SRRT, GZMM, ANXA1, GZMH, NR4A2, GSTP1, NUCB2, APOBEC3G, LITAF, OASL, SH2D1A, CMC1, SLF1, ITM2C, NKG7, HCST, LYAR

Column: 12935_2024_3447_MOESM1_ESM.txt--Oh_CD4_TH17
Genes (49): CCL20, MGAT4A, PDE4D, CAPG, ANKRD28, ARHGAP18, LGALS3, LPIN2, TMEM167A, CEBPD, S100A4, ALOX5AP, CCNG2, COMMD8, RBMS1, CXCR6, TMIGD2, FURIN, DAPK2, LDLRAD4, C1GALT1, IL4I1, CD52, SMCO4, SYTL2, ZEB2, KLRB1, GZMA, CTSH, CCR6, TNFSF13B, GNLY, ARL3, IL17A, FKBP11, PERP, AGPAT5, LMO4, GPR65, GYG1, TSEN54, PLIN2, ADA, CPNE7, CA2, JAML, RORA, ANXA5, RBPJ

Column: 12935_2024_3447_MOESM1_ESM.txt--Oh_CD4_CXCL13
Genes (49): NR3C1, CH25H, POR, ADPRM, CXCL13, CD40LG, CHN1, RGS2, RBPJ, BTLA, IFNG, ITPR1, NAP1L4, CYSLTR1, NUDT16, TSHZ2, TGIF1, IRAG2, CD200, THADA, PGM2L1, KIAA0319L, FABP5, NPDC1, FBXO32, ALOX5AP, SMCO4, SESN1, FKBP5, GPR171, NMB, TOX, TNFSF8, ID2, METTL8, AHI1, MFHAS1, DNAJB14, DTHD1, IL6ST, CDO1, ICA1, G0S2, SGK1, P2RX5, TRABD2A, IGFL2, PTPN13, CPM

Column: 12935_2024_3447_MOESM1_ESM.txt--Oh_CD4_MITO
Genes (13): TSC22D3, MT-ND1, MT-ND5, MT-ND4L, MT-CO1, MT-CO3, MT-ND4, MT-ND3, MT-CO2, MT-ND2, MT-ATP6, MT-CYB, FOS

Column: 12935_2024_3447_MOESM1_ESM.txt--Oh_CD4_HSP
Genes (49): AHSA1, HSPA8, HSPD1, SERPINH1, ZFAND2A, DYNLL1, RGS2, DNAJB1, DOK2, PMAIP1, SOD1, UBC, TAGAP, ID3, HSPB1, PTGES3, UBB, MRPL18, CARD16, PHLDA1, CLK1, S100A4, HSPH1, DNAJA1, HSPE1, JUN, PPP1R15A, IL32, HSP90AA1, HSPA6, HSPA1B, LTB, DEDD2, DNAJB4, HSPA1A, BAG3, TIFA, DNAJA4, SAT1, KLF6, TIGIT, NUDC, TXNIP, HSP90AB1, CACYBP, CHORDC1, DUSP1, NR4A1, CCT4

Column: 12935_2024_3447_MOESM1_ESM.txt--Oh_CD4_PROLIF
Genes (49): CENPF, TUBA1B, EZH2, SMC2, RAD51AP1, MCM7, NUDT1, CDKN3, STMN1, UBE2T, FEN1, CENPU, MCM5, RRM2, CENPW, FBXO5, MCM3, MKI67, ZWINT, CDK1, UBE2C, GGH, CENPK, DUT, MAD2L1, ASF1B, CCNB2, TMEM106C, PCLAF, CKS1B, DNAJC9, BIRC5, CBX5, DTYMK, PCNA, NME1, TUBB, CCNA2, DEK, CLSPN, HMGB2, RFC2, TOP2A, HLA-DRA, SAE1, TK1, H4C3, NUSAP1, TYMS

Column: 12935_2024_3447_MOESM1_ESM.txt--Oh_TIL_CD4IL2RAHI
Genes (50): LTB, CD3D, HLA-C, HLA-A, HSP90AB1, HSP90AA1, CD74, DNPH1, ATP5F1E, ARPC1B, S100A4, GAPDH, DNAJB1, IL32, HSPE1, CALM3, ENO1, PARK7, TMSB10, CD7, HSPB1, OAZ1, PKM, H3-3B, CKLF, HSPA1B, LGALS1, PSMB9, TNFRSF18, GBP2, HSPA1A, PMAIP1, HLA-B, CACYBP, CD27, PRR13, CFL1, VAMP8, MYL12A, PPP1CA, B2M, MYL6, CTSC, PFN1, SAT1, ALDOA, SRP14, TPI1, DUSP4, ACTB

Column: 12935_2024_3447_MOESM1_ESM.txt--Oh_TIL_CD4IL2RALO
Genes (48): ARL6IP5, HSPA1B, HSPE1, HLA-A, PSMB9, ACTB, S100A4, B2M, CD27, SRP14, CD3D, HSP90AB1, HLA-C, CLIC1, HLA-DRB1, MYL12B, CARD16, PMAIP1, GAPDH, RGS1, CACYBP, UCP2, HSPD1, SH3BGRL3, TIGIT, DNAJA1, SERF2, MYL12A, HSP90AA1, CFL1, HLA-DPB1, HSPA1A, OAZ1, CTSC, UBB, HERPUD1, TMSB10, CD2, TMSB4X, DNAJB1, PFN1, HSPB1, MYL6, IL32, DUSP4, SAT1, CD74, ARPC1B

Column: 12935_2024_3447_MOESM1_ESM.txt--Oh_TIL_CD4_GZMB
Genes (50): CD74, CD2, ARPC2, CD7, HSPA1A, DNPH1, CFL1, TPI1, CXCL13, RGS1, CXCR6, HSPB1, HSPA1B, CKLF, LAPTM5, HSPA8, CD3D, S100A11, DUSP4, HSPE1, ENO1, GAPDH, LSP1, EVL, ACTG1, MYL6, SOD1, TMSB4X, RBPJ, TNFRSF18, TIGIT, HSP90AB1, OAZ1, RGS2, HSP90AA1, ALOX5AP, ARPC3, COTL1, CYTIP, CACYBP, HMGB2, PSMB9, UBC, JUN, PKM, PFN1, SAMSN1, ACTB, DNAJB1, CAPZB

Column: 12935_2024_3447_MOESM1_ESM.txt--Oh_TIL_CD4_GZMK
Genes (49): RPSA2, HSP90AA1, RPL30, GZMK, CD27, RNF125, SRGN, RPL26, RPS3A, IL7R, SRSF2, MYL12A, CD74, MT-CYB, RGS1, RPS12, ATP5F1E, GIMAP4, PABPC1, HSPD1, NBEAL1, CREM, HSP90AB1, DUSP4, SARAF, RPL5, RPS6, CD2, RPL36A, IL32, RPS3, RPL23A, RPL10, MT-CO2, CACYBP, B2M, CD3D, HSPA1B, HSPA1A, PNRC1, HSPE1, RPL6, ACTB, PFN1, RPL13A, PTPRCAP, RPS21, DNAJB1, TMSB4X

Column: 12935_2024_3447_MOESM1_ESM.txt--Oliveira_TEM
Genes (37): PERP, PIK3R1, EEIG1, ITGA5, EPHA4, AIM2, CD300A, C1orf21, FRMD4B, TNFSF14, GZMM, GPR183, SAMD3, HLA-DQA2, MATK, ANXA1, S1PR1, GYG1, P2RY8, SATB1, ANXA2, IL7R, GLUL, MBP, LGALS3, MCUB, TRMO, ANTXR2, DKK3, TSPAN2, AOAH, TCF7, CMTM7, S100A10, AUTS2, IFIT2, GPR171

Column: 12935_2024_3447_MOESM1_ESM.txt--Oliveira_TAct
Genes (92): HSPA1A, NFKBIA, SESN2, PRMT9, HSPA6, LRIF1, RSRC2, ID2, TXNIP, DDIT4, ARRDC2, RASD1, IER2, IFRD1, HSPA2, ZC3H12A, CD55, FOS, SELL, SGK1, ATF3, SCML1, DDIT3, JUN, PIM2, CHMP1B, CLK1, NR4A1, RASGEF1B, CD83, SERTAD1, MYLIP, BAG3, TSC22D2, DNAJB4, EIF4A2, CCNL1, MRPL18, CITED2, GADD45G, SLC2A3, MYC, INTS6, KLF10, RBKS, NFKBIZ, JUNB, CCL4L2, RGS16, NR4A3, NR4A2, KLF6, MAFF, FAM53C, ATF4, IER3, EGR1, KLF2, NFKBID, DEDD2, BTG2, CCL4, H2AX, TIPARP, AREG, CSKMT, CSRNP1, ZFP36L1, DUSP1, ARRDC3, SERPINH1, TNF, ID1, TOB1, SRSF7, DNAJB1, ZNF10, HEXIM1, PPP1R10, SOCS3, IFNG, DNAJA1, ATM, HSPA1B, FOSB, RSRP1, CD69, GADD45B, SC5D, PPP1R15A, LEF1, ZFAND2A

Column: 12935_2024_3447_MOESM1_ESM.txt--Oliveira_TPE
Genes (98): PON2, CD80, CD70, DEDD2, HSPE1, CCDC141, BEX3, HSPD1, SEMA4A, RGS2, FXYD6, TSHZ2, BMERB1, CAV1, INPP5F, BTN2A2, ZFAND2A, GK, AFAP1L2, ENC1, CD82, PRRG4, GEM, FAAH2, INPP1, HLA-DPB1, HSPA1B, HSPA1A, VCAM1, GADD45G, DNAJA1, MDFIC, MAL, DRAM1, MYL6B, MAGEH1, ELAPOR1, HLA-DQA1, NR4A2, SESN3, FABP5, CD74, TOX2, LHFPL6, ETV1, BLVRA, APP, TNFSF4, CDKN2C, RASSF4, ATF3, PMCH, SIT1, HLA-DPA1, GGT1, BCAT1, AIF1, SERPINH1, HIPK2, MS4A6A, MRPL18, CCDC6, LMCD1, PIKFYVE, ARMH1, CHN1, GNG4, HLA-DMB, CMC1, HSPH1, XCL1, GRAMD1A, FXYD2, DNAJB4, DNAJB1, PHF6, TOX, CRTAM, NMB, ICAM1, CXCL13, ANKRD10, BAG3, HSPB1, CORO1B, HLA-DMA, LANCL2, CD200, FAM3C, TIAM1, HLA-DRA, SLK, CCL4L2, HSPA6, HLA-DRB1, NINJ2, XCL2, LPL

Column: 12935_2024_3447_MOESM1_ESM.txt--Oliveira_TProl
Genes (100): BIRC5, CENPH, CENPU, CDCA2, MAD2L1, UHRF1, MASTL, TROAP, MCM2, RNASEH2A, TPX2, CDT1, NUF2, FANCI, SHCBP1, SMC2, KIF15, ARHGAP11A, GGH, CKAP2L, CCNA2, APOBEC3B, E2F1, LIG1, H2AC17, CDC45, DTL, CENPW, PCLAF, UBE2C, CENPN, DLGAP5, MELK, ORC6, TIMELESS, FAM111B, GINS2, CDC20, PHGDH, PKMYT1, CDKN3, NCAPG2, DEPDC1B, H3C8, CDCA5, STMN1, NCAPH, KIFC1, TUBB, CENPA, CCNB2, SKA3, ECT2, CCDC34, AURKB, NCAPG, CDCA8, FOXM1, H1-5, CLSPN, KIF2C, ZWINT, CENPE, ATAD5, H3C2, MCM10, DIAPH3, RAD51AP1, CDCA3, ESCO2, TCF19, PRC1, H1-3, CENPM, CKS1B, DHFR, RAD54L, BUB1, NRM, UBE2T, SGO1, TK1, RRM2, TOP2A, MYBL2, SKA1, ANLN, KIF11, KNL1, GTSE1, KIF23, NDC80, TYMS, CDC6, BRCA2, ASF1B, CDK1, H2AC12, ASPM, MKI67

Column: 12935_2024_3447_MOESM1_ESM.txt--Oliveira_TTE
Genes (98): SYTL2, CMPK2, POLR1E, CSF1, PTMS, BATF, CARD16, ABHD6, AFAP1L2, UBE2F, ACOT9, ABI3, ACP5, CTLA4, AKAP5, RAB27A, IGFLR1, ZBTB38, SYNGR2, CCL5, SLC27A2, MYO1E, DNPH1, OAS3, KIR2DL4, LAG3, TNFSF4, ATP8B4, SLC1A4, MCM5, PDCD1, MTSS1, ZBTB32, ZBP1, TNFRSF18, RSAD2, HAVCR2, CHPF, NBL1, SNAP47, VCAM1, PLAAT4, AGPAT2, USP18, PLSCR1, CADM1, AHI1, CTSW, IFIT1, CD27, GZMB, ENTPD1, OAS1, CD63, TNFSF10, CD200R1, MPST, TNS3, HOPX, NKG7, ZBED2, GOLIM4, GZMH, LSP1, RIN3, CXCR6, FASLG, DUSP16, CD7, ABCB1, CD38, GALNT2, GIMAP6, ITGAE, HMOX1, KRT86, PACSIN2, TYMP, NAP1L4, PRF1, CLIC3, RALA, ADGRG1, PLPP1, CTSB, CASP1, RDH10, LAYN, CARS1, TMEM9, SLA2, PLEKHF1, DUSP5, SPATS2L, CHST12, SLC2A8, KLRC1, HELZ2

Column: 12935_2024_3447_MOESM1_ESM.txt--Oliveira_Tumor-spec_TTE
Genes (96): CSF1, MTSS1, ARHGAP9, TNFSF4, CRIP1, APOBEC3G, HMOX1, NUDT1, ABHD6, ADGRG1, HIPK2, CHST12, KRT86, OASL, PLAAT4, S100A11, PLSCR1, TOX2, INPP5F, HOPX, RDH10, IFIT3, AKAP5, LAG3, GZMB, HAVCR2, SNAP47, MCM5, ATP1B3, TNFSF10, SELPLG, PRF1, CD27, HLA-DMA, FXYD2, RPS26, RSAD2, SIT1, GEM, LITAF, IFITM3, CTLA4, MYL6B, ANXA2, DNPH1, CD38, PBXIP1, ACP5, CD70, GGA2, PLPP1, PON2, LAYN, ELAPOR1, CCL5, VCAM1, IGFLR1, ENTPD1, CAV1, ISG20, FAM3C, PDCD1, LMCD1, GNLY, IFIT1, TGFB1, AFAP1L2, CLIC3, MYO1E, SRGN, SLC7A5, SLA2, CREM, TAGLN2, RALA, ANXA1, TSHZ2, MS4A6A, PYCARD, LEPROTL1, GOLIM4, TNS3, PTMS, MX1, CDKN2A, CD7, ISG15, FTH1, CCDC50, ZBED2, TOX, CXCR6, LSP1, SLC1A4, SLC2A8, GALNT2

Column: 12935_2024_3447_MOESM1_ESM.txt--Oliveira_Tumor_spec-TAct
Genes (100): DNAJA1, TOX2, SIT1, NFKBIA, ZFAND2A, GZMK, LAG3, ID2, HSP90AB1, MTSS1, TNFSF4, CCDC50, XCL2, IGFLR1, PTMS, ADGRG1, RGS2, PON2, CMC1, HSPD1, HSPA6, LMCD1, CTLA4, FAM3C, ENTPD1, SLC2A8, KLF6, NR4A2, ZBED2, HAVCR2, ELAPOR1, GEM, CHORDC1, RSRP1, TSHZ2, CD69, PYCARD, DNPH1, DEDD2, TAGAP, CD70, GOLIM4, HSPA8, CAV1, HLA-DMA, RGS1, PLPP1, DUSP1, HSPA1B, HSPB1, NR4A1, AKAP5, HIPK2, MRPL18, ZFP36L1, CD27, VCAM1, HSPA1A, CCL4, CDKN2A, MCM5, MS4A6A, CRTAM, MYL6B, CACYBP, HOPX, ATF3, JUNB, INPP5F, FXYD2, FOSB, HSPH1, SERPINH1, PMAIP1, DNAJB1, MYO1E, HSP90AA1, SLC1A4, NUDT1, CCL4L2, PPP1R15A, RDH10, GLA, GADD45B, SNAP47, TOX, CD38, IFNG, AFAP1L2, JUN, ABHD6, PDCD1, XCL1, TNS3, CCL3, HSPE1, CSF1, BAG3, FOS, LSP1
